Paper: PMC2647923
Source: Rummagene, which extracts columns of genes from supplementary tables. Genes are given as human symbols even where the study used another organism, and not in the table's order.

Column: 1477-7827-7-13-S1.xls-Table_S1-Unnamed_7
Caption: differential expression if they were up- or down-regulated at least two-fold. A total of **1**  Additional file 1Differentially up-regulated miRNAs in NOA patients. The data provided represent the miRNAs that were found to be up-regulated in NOA patients compared to controls  Click here for file
Genes (16): ATN1 C1orf94 EIF2B3 GRP KIF12 NFIL3 NT5C PABPC5 PDE7A RPL13A SDSL SERPINA3 SLCO4A1 SPRR2A ST3GAL2 VAMP8

Column: 1477-7827-7-13-S2.xls-Table_S2-Unnamed_7
Caption: miRNA expression profiles for testicular tissues were determined from 3 patients with NOA and **2**  Additional file 2Differentially down-regulated miRNAs in NOA patients. The data provided represent the miRNAs that were found to be down-regulated in NOA patients compared to controls  Click here for file
Genes (132): ACTA1 ADGRE3 ADGRV1 AGBL4 ANKEF1 ATF2 ATP2B3 ATP5MC3 ATP5PF B3GNT8 BACE2 BRD7 BSND CATSPERB CCNA1 CCT3 CD48 CDH23 CDKN1C CDY1 CHGB CLPX CNPPD1 COPS4 CSF2 DDHD1 DEFB119 DENR DHRS7 DMPK DNAJC12 DOK2 EMC3 EMG1 EVA1B FAAH2 FBXW10B GBX2 GCAT GNG11 GOT1 GPT GPX1 GRM1 HAT1 HDAC4 HDC HIGD2A HM13 HMGB2 HNRNPLL HNRNPM HOXB8 HSD17B3 IL7R KIT LATS2 LCE2C LCE5A LGTN LPA LRRC39 LYPD3 MAP3K11 MCF2L MCTS1 MDH1B MEA1 MPP3 MRPL16 MST1R MXI1 NAT2 NDUFS6 NFS1 NLRP9 NMI NNAT NPR2 NPY5R NR6A1 NTRK1 NUP133 NXT2 ODF4 PARP2 PDE6C PDLIM2 PHF21A PIGO PIK3CD PKP4 PLEKHG6 PLOD1 POU5F1B PRMT5 PSMB8 PTCRA RBKS RBM34 REXO2 RNMT ROS1 RPL14 RPL3L RPUSD3 SCN8A SERPINA9 SESN3 SIX1 SORL1 SVEP1 SYCE1 TACR3 TBCA TCL1B TDRD3 TIMP1 UFC1 UQCRFS1 USP54 VAX2 ZBTB16 ZDHHC2 ZFP36 ZMYM2 ZMYM5 ZNF177 ZNF20 ZNF474 ZNRF4 ZRANB3
